Paper: PMC8141444
Gene lists read by software from the paper's tables and supplementary files (Rummagene). Names were converted to human gene symbols, whatever the organism studied; row order is not kept.

Column: jitc-2020-001335supp006.xlsx-EPZ011989_response_signatures-Up_By_EPZ011989
Genes (298): SLC22A17 MXD4 UNC79 FILIP1L SEMA6A MMP2 DLX1 ATP8A2 PLAGL1 MLLT3 EPC2 SYMPK TMOD2 ALK SELENOW FZD2 BATF3 ING4 HNRNPA0 DICER1 NEO1 PIK3R1 SNX18 KDM5B PDZRN3 MAN1A2 NR2F1 ID1 PRICKLE1 PLPP3 SERTAD4 PCSK1N CHRNB2 FKBP10 MDGA1 CACNG7 NICOL1 MAF PLXNA2 STX1A STOX2 B2M CDK5R2 NEFM PIGM DLX2 BCL11A GNG2 EID1 VPS28 FLRT3 TOX3 LIMCH1 OSBPL10 MCF2L KAZN MAP4K4 RTL8C HSDL1 PLAG1 PLCL1 CKAP4 ZEB2 DDX5 APCDD1L BAZ2B SRGAP1 NLGN4X PNRC1 EBF4 CDH2 DYRK1B SNAP25 PXDN TSPAN13 RHOBTB3 NRXN2 MARCHF6 SPATS2 POU3F1 LOXL1 HYCC1 C11orf87 THSD7B EBF3 MAGED4B MRFAP1L1 NBPF14 FZD7 HOXA11 JARID2 ZIC2 C12orf57 CHD1L FNIP2 CMTR2 STMN2 NR2F2 IFT27 TGFBR1 ANK2 NRN1 MYADM MAST4 CD59 CRLF1 SIX1 TMTC1 CNTFR PUM1 GRINA BTG2 ITGA3 PRKAR1A DCX NAGK PABIR1 CIRBP MBTPS1 MAPRE2 TNNT1 CHCHD7 EGFLAM SORL1 TCAF1 PIK3R3 WDR86 NDRG2 TSHZ3 CREB5 RIPK1 HOXD10 NTRK1 LARGE1 PIP5K1C RAB31 ATXN7L3B ARID1B NRBP1 THUMPD1 KIF26B SERINC2 USP27X MSI2 PATZ1 FAM110B HNRNPA1 CHSY1 TSPYL1 CHMP2B CST3 IGSF9 HOXA5 MSX1 NKX3-2 FAM78B ATP2B1 HEXIM1 SOCS3 NAB1 ZMYM2 KALRN GSK3B CADM4 MBD3 DUSP22 PTPRO MAGED1 ZNF697 GPX8 GOLIM4 LOC728392 NBPF15 FAM89B CYTH2 CADM1 AUTS2 INSM1 TMSB10 KLC1 FOXP1 CCNJL PTPRK PLXNA4 NTRK2 MIDN POU4F1 NYNRIN CCDC3 TBC1D30 RHOC SSR2 CELF2 IGLON5 BRD3 SOX11 NRP2 CLIP3 DCHS1 CHODL ARHGAP29 SRSF8 NCK2 MECOM TNRC18 HES1 RBFOX2 USP11 TECPR2 LAPTM4A PRRC2A JUP HOXC13 SMOC1 CYFIP2 PPP3CA TLE1 TMEM59L CD47 TNRC6C FAM217B EBF1 ELMO2 LEPROT DACH1 YBX3 NT5C2 SEC62 ATP9A EML1 SLC6A17 CHD4 NRXN1 CHST11 SVIL ETV6 SIX4 MGAT4A LSM7 LIX1 RFTN1 LEMD3 IGFBP5 KCNMA1 PCMTD2 MAFB THSD7A DAB2 SLIT2 CXCL12 DAPK3 PTPN1 GAP43 MYO6 TMEM98 SOX4 PDE9A FOXC1 HOXA13 GDF11 TP53INP1 ZNF467 EFNB2 TMEM131L TAF7 KCNK2 DPYSL5 DLL1 LRRN3 PHF14 PDE4D MGRN1 CUX2 ELAVL2 TRIB2 ZFHX4 GNB5 SOX12 SGTA BEX1 ATOH8 INA BRD2 IFT57 HNRNPK MAGED2 SYT11 ZNF428 RADX FRMD6 MYO5A TSC22D1 TNIK MFAP2 BACH2 KISS1R MAB21L2 TSSC4

Column: jitc-2020-001335supp006.xlsx-EPZ011989_response_signatures-Down_by_EPZ011989
Genes (264): RFXAP REEP2 RHBDD1 ALDOC DNPH1 PIGS PCLAF CCNB2 COX17 EEF1AKMT2 RIMS3 HSBP1L1 EMG1 COQ2 AFMID FAM219A PRDX4 ARHGAP19 ACOT7 UQCC2 IMPDH1 PDAP1 AK2 CSNK2B SOD2 NFS1 SLC7A5 NAMPT RPA3 FTL DIMT1 ARIH2 ABCB7 BCAS4 AIFM1 DDIT3 RAD51AP1 MTFMT NXPE3 CLEC2D C5orf34 RAD51 ANKRD39 CCT8 TIMM9 MTHFD1 PTCHD4 AURKB COQ3 TAF5 ASPH YWHAE TACC3 ECI2 RAB12 PIR CDR2L CCDC28B ENKD1 MRPS34 TLCD1 MAK16 FOSL2 SLC39A4 DAZAP1 MXD3 NAAA ABCB6 WARS1 SMS SLC1A5 SLC29A1 EXOSC4 ERP29 JTB APOL6 GCAT MCM8 AGPS EXOSC7 NDC1 PCK2 NIPSNAP2 PSRC1 TMEM209 BBIP1 POC1A PTGES3 MLST8 REXO2 HK2 CNIH4 RPE GPD2 HEXB PGK1 ARL4D TPP1 ASS1 TAMM41 NAT10 AGTRAP FANCI E2F2 DDX21 CCDC71L RRP7A DNPEP TSEN34 CDKN3 TATDN1 TRPM3 SERINC5 EIF2AK1 KLF7 RANBP1 TFB1M ENO3 MRI1 ATL3 PLTP SFXN4 TMEM186 NARS1 LRP4 OIP5 RTN4IP1 CNOT1 E2F1 NOD1 ATAD2 MASTL PTPMT1 TUBB4B FAF1 SLC7A1 NUP210 TRAP1 ZNRD2 RNASEH2A NME3 MFSD2B MYO19 SNAPC5 PRIM1 EXOSC1 NUP155 GPANK1 MTIF2 PSME2 HOXC5 HMMR COLGALT1 FANCE COA1 NME4 IPO5 CHAC1 DARS2 LARS1 PGAM4 ADAT2 RNF168 SLC3A2 SORD ZNF217 ATF3 NPM3 HJURP ATP1B3 TMA16 CDC25B SLC2A4RG ARHGAP11A ENO2 RNF145 GGCT HSPA4 RWDD4 CDCA3 AURKA TMEM14B RHEBL1 HDGF CDCA8 EI24 NUF2 TTL UBE2D2 GDF15 CHCHD10 METTL21A NAA25 ENTREP3 MRPS30 KCNJ8 CENPH ARHGEF6 SCARA3 TMEM223 INHBE SLC37A4 TAPBPL BCL2L12 ISG20 MALSU1 NR2F6 DSN1 PRR11 POC1B SCO1 ME1 TTC33 SFT2D1 DIAPH3 SNRPA1 AKIP1 RUMY2 PRKAR2A XPO6 PITPNC1 DUS4L AK6 CEP44 PANK3 TMEM120A NECTIN3 ASCL1 PRSS12 CWF19L1 SLC48A1 FTH1 TEX19 CYB5R5 RCCD1 PIM3 PRDX1 KMT5A KIF20A PPP1R3B WDR4 DNAJC2 TMEM51 TRIM9 LAS1L PPP1R35 CWH43 PTTG1 FARSB SCARB1 KIF20B PCMT1 TMEM79 RUMY3 CKS1B TBL1XR1 SLC35A3 MEA1 PLAAT1 ESPL1 MTHFD1L PAICS ELP2 SLC4A1AP

Column: jitc-2020-001335supp005.xlsx-UNC-0638_response_signatures-Up_By_UNC-0638
Genes (55): HGSNAT MAN1A2 QPRT STRA6 SCAMP5 DCX CHRNB2 CHRNA3 CPS1 EBP LAMB2 SCG3 SERINC2 NFKBIA CPE NEFM UAP1L1 BRI3 STMN2 STX3 SSTR2 VSTM2A ZNF503 PKIB CDC42EP3 CDK5R2 SELENOW PYGO2 MICAL2 ALK XKR9 FHAD1 TMPRSS15 SNAP25 FADS1 FABP3 DHCR24 NSG2 SLC6A17 MXD4 ZNF428 TIMP2 PTPRO DDX5 LSS ARNT2 SLC2A6 GRINA RRAGC TMEM198 NPAS3 GDAP1 TM7SF2 ULK3 FNIP2

Column: jitc-2020-001335supp005.xlsx-UNC-0638_response_signatures-Down_by_UNC-0638
Genes (44): RMI2 ZNF766 PRSS12 PROSER2 SMS TEAD4 HLX GAL SIX1 PKNOX2 HMMR CLEC2D CREB3L4 KDM3A ZNF480 COL4A2 CCDC77 PITPNC1 NMT2 LPAR3 SFRP1 ZNF320 HJURP ZNF569 LAMA1 MYCN ADNP2 RUMY3 COL1A1 CTSF EYA1 NRP2 ZNF75A NSMCE4A TAF7 EXOSC7 HIVEP2 ZNF268 PAWR COLGALT2 RUMY2 ZNF160 ZNF667 VCAN

Column: jitc-2020-001335supp007.xlsx-Blatt_1_-_Combi_overlap_across-Up_By_UNC-0638_EPZ011989
Genes (522): RTL5 CFAP95 LAPTM4A MAF PPP1R12A SOBP ARMCX6 ITGA3 KISS1R EGFLAM SERINC2 DCHS1 KCNK3 ARF5 CREB5 LARGE1 BMF MACO1 SHC2 SRGAP1 NDUFA8 LRP12 CC2D2A OSBPL10 ARL2BP TRIM44 FMN1 PLXNA2 CRLF1 TP53INP2 PAK3 GNG2 ELMO2 KLHDC8B TMX4 TMEM9B RHOC SYP SYBU SEL1L3 UAP1L1 CPS1 TBC1D10B RADX CYTH2 TMOD2 HES1 ARHGAP29 NDRG2 LIX1 OSTM1 LEPROT RRAGA SCG3 ARID1B FILIP1 LRRN2 CHPF CSNK1D CIAPIN1 PTEN MAGED4B PNRC1 DHCR7 TMPRSS15 SAT2 STOX2 CAMK2N1 ATP6V0E2 RTN2 ATP5F1D ATP6V0B DTX3L HSBP1 SGTA SLIT1 SEC62 DDX17 CELF4 SRSF8 ERG28 AASS FAAP20 CYP20A1 IFT57 ATP1A3 LSM7 NOVA1 RALB TMEM108 MSX2 SPIN1 SYT11 NR2F2 USP11 RGL1 FAM171A2 NAP1L5 PIK3R3 SLC22A17 TSC22D1 RAI14 ST18 SRRM4 TNRC18 H4C15 NSG2 CYP51A1 ATOH8 GSTZ1 CLIP3 COPG1 EID1 CHODL KIF3C DUSP4 STX1A TSHZ3 HOXC13 CMTR2 DCAF5 CTTNBP2NL NTRK1 GNB5 BRD2 PTMS SSR2 ABAT LONRF2 NEO1 BCAP29 IFI16 BAZ2B SERINC3 NPDC1 INA ING3 SMIM14 PPP2R2B NCOA5 CCNG2 FNIP2 FOXC1 TUBB2B TSPAN3 TCAF1 KAZN FILIP1L SVIP RAB18 IRX3 STAT1 TMEM59L DCLK3 MGRN1 HGSNAT ZNF467 ID3 TRNP1 PHACTR2 ROBO1 ACP2 DNAJC5 EML1 BCAN TECPR2 OSBP SGSM3 ZFTA FNDC5 H2BC21 CDK5R2 PLEKHO1 TCEAL8 B2M JUP VAMP2 NRXN1 SSTR2 PABIR1 RSPO4 UNC79 RTL8C WDR13 ATCAY SNX14 DDX5 TGFBR1 NDUFA9 MMADHC RARA MSX1 NSG1 QPRT KMT5B WSB1 BTBD10 TUG1 ZNF503 LCOR ARNT2 PHF20L1 HOXA11 RHOB PIK3R1 EBF4 SPOCK3 CACNG7 NKX3-2 UBE2Q1 GFRA2 TM7SF2 HS3ST5 TMX2 CMTM6 PLCB4 HNRNPA0 MOXD1 EIF4G2 PTPN3 APBA1 VGF SCN3B GAP43 EPC1 CHRNB2 GRINA NEFM LIMCH1 SYT4 SREBF2 TMEM98 SNX18 ALCAM GSK3B HEXIM1 GCHFR ZMYND11 ATP8A2 PPM1F MCL1 AUTS2 MAB21L2 MARK2 STRIP1 TSSC4 ZNF462 NT5C2 IGSF8 CELF2 DQX1 RAB30 DELE1 ICA1 PTRHD1 FABP3 BTG2 PCSK2 YWHAH SOX12 LOXL1 PTPN1 ACTR10 MECOM GPC1 RRAGC SYT14 PRKAR1A TUSC3 C12orf57 RUNDC3A MXD4 RAB14 SPOP SMAD5 NLGN4X TST KCNMA1 XPA GDF11 PCNX2 DUSP22 CD33 ENTPD4 UBTF RB1CC1 BEX1 VPS28 PIGM ZNF827 NRBP1 MAPRE2 ADD1 NDFIP2 LRFN4 ETV6 KLC1 CST3 ID2 ELFN1 HOXD10 PCSK1N SEMA6A SELENOW ARL15 IVD ELAVL2 PACS2 MICAL2 NRSN2 LEMD3 USP22 NR2F1 TPCN2 KALRN MGAT4A RAB11B OGDH PKIB FBXW5 LPGAT1 GDAP1 KLHL9 DCX CCDC93 GORAB BMAL1 IFT27 UBC FDFT1 SNAP25 YBX3 VEZT NACAD NAGK SC5D ALK JUND MYADM FAIM2 LOC728392 ARMCX3 STX3 UFC1 JARID2 KCNH7 PCDH9 DAB2IP PTTG1IP NFKBIA MYO6 MAPK10 PTPRO JAKMIP2 RFX5 TIA1 R3HDM4 IFI6 NSDHL CHST8 FASTK MAP4K4 DYNLL2 TRIB2 MAFB TRIM13 PLAGL1 PFKFB2 LUC7L PHF2 PRICKLE1 MCF2L FAM89B SLC2A6 C1orf122 ULK3 TSPYL4 TRIM24 SIX1 CHMP2B MAGED2 CELF3 PYGO2 ARHGEF28 ASTN1 PPP3CA SERTAD4 IRGQ FAM78B TCEAL9 BSDC1 GNA11 DNMT3A ADRA2A STMN3 FAM110B KANSL3 CASD1 TMEM150A HSDL1 ZFAND5 STRA6 ANKRD13A CUX2 DYRK1B CD63 TMCC2 SUCO KDM5B CD59 NCAM1 TMTC1 STARD4 LDB1 BACH2 MVD TSHZ2 NT5E LTBP3 PRPF6 POGLUT1 NRN1 MRFAP1L1 ZIC2 SRSF5 CHD4 CPE TRO CHCHD7 THSD7A DAPK3 IGSF9 SUSD5 DCAF8 NBPF15 CD47 PPIC MSI2 SLC4A8 CIRBP SERINC1 ZFHX4 EPC2 KRCC1 TFAP2A BAIAP2 ARFGAP1 FADS2 PIP5K1C TIMP2 ATP6V1G1 ZNF33B MT-CO1 SYT17 TSPYL1 RYR2 WDR86 TP53INP1 TBC1D30 SVOP MFAP2 TNRC6C TNIK CACFD1 MYO5A CRIPT CPLX1 MGST3 POU4F1 MAPRE3 NCOA1 ESRRG SPATA20 TBX2 SEPTIN3 MAPK8IP2 NCALD IGFBP5 DIRAS1 GSE1 FAM229B CTNNA2 CYFIP2 KIF26B NFATC4 ATP2B1 DLX2 ID1 SREK1 CUL4B MAD2L2 DAAM1 PRMT6 RBMS1 UBE2H PLAG1 GRIK2 FAM217B SOX4 SCAMP5 RHOBTB3 TMSB10 GRN INSR REC8 ZNF428 NOL4L CCNJL DVL3 FAM222B SHROOM3 STXBP5 STMN2 MAN1A2 RIPK1 SLC6A17 PARVA MIDN MARCHF9 NPAS3 MOSMO NAB1

Column: jitc-2020-001335supp007.xlsx-Blatt_1_-_Combi_overlap_across-Down_By_UNC-0638_EPZ011989
Genes (497): SOX2 PKN3 NUP210 THAP4 ZNF569 MIS18BP1 PRDX4 ANAPC5 RAB12 USP39 XPO6 CKS1B RAD18 AK2 RNASEH2A DPH6 ADAMTS2 RHEBL1 H1-4 DBF4B TEX19 GPR180 PTK7 METTL15 ZNF217 ABCB7 RTN4IP1 PLIN2 TXLNG LPAR3 DUS4L PIK3C3 PAICS ERLIN1 CWH43 PRSS12 AURKA NUSAP1 GALM ERFE SSB ABCB6 SRP72 METTL21A ARRDC3 DCUN1D2 STAG3 TKT MTSS2 TAF6 ZNF772 GTF2IRD1 RFT1 ZNF496 NPM3 SEPTIN11 PREP ZNF670 ITPRIP ANKRD18B CAD HIRIP3 TRIM65 NOLC1 MTHFD1L ALG3 TFB1M EEF1AKMT3 PDCD2L ARHGAP11A ARL4D SHMT1 STX10 AHCTF1 PTGES3 CEP55 MRPS30 KLF7 ZCCHC9 ZNF160 EXOSC5 BUB1B DNAJC2 NDC1 SLC4A5 COL6A2 CTNNBL1 SNAPC5 ADNP2 RBFA GUF1 SPC25 ZNRD2 DPCD ZNF562 COQ2 SNRPA RUMY4 PRDX6 TAF5 RRP7A FBL SORD TATDN1 HSDL2 CNIH4 GPN1 FOSL2 NPM1 SNRPC ZNF614 MITD1 MAK16 WDHD1 E2F2 RPF2 PDS5A CA14 UGCG KIF27 SNRPB GINS1 MRPS34 IMPDH1 NFKB2 DDX21 ZNF616 CDKN3 PGAM1 SSH2 NFIC HDGF SLC7A5 RPS6KA3 PPP1R14B UBE2C DDX10 NRARP KIF2C NDUFAF7 MFSD2B ZNF274 NMT2 LACTB SEH1L ZNF232 KIF14 FANCI SIN3A ZNF354A PSRC1 DIMT1 ZNF317 DHFR TBL1XR1 DIAPH3 ZNF675 HMMR CDCA7L METAP1 TUBB4B P4HA1 ADAMTS4 IPO5 PSMG1 ANAPC1 MTHFD2 MELTF ZNF480 ZNF551 ZNF426 YARS2 METTL8 MIS18A TRAP1 KMT5A ZNF667 NUF2 TTC9C MAP4 EXOSC4 HES7 CCDC77 ZNF611 TOP2A PUS7 ADA AGTRAP ARHGAP28 CEBPZOS PCLAF CLEC2D NXPE3 TOR4A HDDC3 TTK WEE1 SETD6 CALML4 EEF2K ZNF320 BAG4 SAE1 FKBP1B GPN3 RPA3 DZIP1L PLAAT1 SCARB1 COA7 ECI2 PCMT1 CCNA2 GEMIN5 BIRC5 PALM DARS2 CNOT6 CLIC4 TLCD1 RCCD1 PMS1 COQ3 MTFP1 CEP44 SLC29A1 KIF23 ERP29 CORO1A SASS6 NIPSNAP2 DDX18 DNPEP SEC63 XPO1 ERCC6L TIGD1 PA2G4 ATR MSH6 EEF1AKMT2 HAUS5 SLC10A4 RMI2 HK2 PRIM1 NUDT2 KIF9 MTHFD1 NAT10 CCDC59 VEGFC UTP18 RUMY2 SLC1A5 ZNF486 ORC1 CDCA2 RUMY3 PGAM4 POC1A ZNF268 TPX2 FANCG RANBP1 RTTN USP37 FAM219A ZFP82 ATP1B3 CCDC136 DCUN1D4 MCM8 KCNJ11 ATIC SNRPA1 SLC2A4RG CENPK FKBP4 NSD2 RFWD3 LYAR DLGAP5 KIF15 TACC3 TFAP4 TXNDC17 PTTG1 G2E3 SETD7 MALSU1 NUDT4 PLEKHG3 NAA25 CSNK2A3 DPAGT1 ANP32E ZNF678 TCFL5 MIPEP WARS1 ASF1B CARM1 EMG1 CHEK1 CEP57 GART GLO1 ZNF850 CENPE TMA16 ZNF766 NXN E2F1 ENO1 CLPX TSPO GTF3A EXOSC7 KNSTRN DOCK6 CDCA7 GAL GTF2E2 SPAG5 FBLN1 TAMM41 ZNF419 TSR1 SLC35A3 APOL6 PRKD2 KIAA1143 LARS1 KATNB1 KIF22 SMS HJURP SCARA3 WDR74 POC1B UQCC5 RNASET2 CENPH CCNB1 FRZB ZNF75A GMNN ATF7IP2 BUB1 SACK1D USP45 STAC PLCD3 CHEK2 SRPK1 TMEM209 MTIF2 ZNF263 KDM3A ARHGAP19 GMPS SLC37A4 LAS1L CSE1L ADSL REXO2 CTNNAL1 ABCE1 GABPB1 YWHAE THOC5 PACSIN3 WDR4 MYO19 RAB5C ZNF354C PTK2 YDJC SFT2D1 EIF2AK4 NOD1 ZNF226 PHF19 AURKB INVS KRAS ELP2 RFLNB BNIP3 BCL2L12 UCK2 CCT8 FARSB MASTL NLE1 H4C3 PGK1 NSMCE4A EXO1 NDUFAF2 HSPA4 UCHL5 IPO7 MRPS18C RUVBL2 NUP155 AGTPBP1 CSTF3 CCNB2 LDB2 PSIP1 PPID NOA1 EYA1 PLTP DEPDC1 ASS1 COLGALT1 RFC2 HSBP1L1 HPRT1 CDCA3 PDAP1 NUDT5 TRABD FSCN1 LRP4 ZC3HAV1 BAG2 CWC27 ZNF555 ATAD2 SOD1 GPANK1 CHRNA9 CDC25C ZNF43 DAP3 CDK1 ZNF260 CDT1 HSPD1 NCAPD2 ENOSF1 WDR76 APRT RAD51 HAUS6 TIMM50 NLGN2 DHX40 POLA2 ARHGEF6 ALKBH2 OPA1 CCDC34 ESPL1 PRR11 FKBP5 EBNA1BP2 ENTR1 RFXAP ATL3 ZNF420 TTC27 RFC3 ZNF773 CHAF1B PTPMT1 VRK1 ZNF566 BRIP1 ATF5 RBL1 GTPBP4 ZNF101 KNTC1 NME4 DSCC1 CWF19L1 MRPL37 CTH RFC1 PPAT PRDX1 SLC39A4 PPP1R3B KIF20B VDAC1 BRCA1 EIF5A2 DNAJA3 ASPH ADAT2 SH3PXD2B VPS11
